Gene lists read by software from the paper's tables and supplementary files (Rummagene). Names were converted to human gene symbols, whatever the organism studied; row order is not kept.

Genes (6): ZFP36, RGS4, PRDX6, DUSP1, GABARAPL1, PEBP1
Column: 9957172.f1.docx-0-Target_gene
Caption: Supplementary 1. Figure S1: expression of DE-FRGs in the validation set. (a) Expression differences in validation set GSE99339. (b) Expression differences in validation set GSE47183. Supplementary 2. Figure S2: abundance of immune cell infiltration. (a) There were differences in immune cell infiltration between PRDX6 high expression group and low expression group in DKD. (b) There were differences in immune cell infiltration between RGS4 high expression group and low expression group in DKD. Supplementary 3. Figure S3: genetic clustering. (a) Cumulative distribution function (CDF) is displayed for k = 2–9. (b) The relative change in area under the CDF curve for k = 2–9. (c) The correlation between subgroups when cluster numbers k = 2. (d) Box plots of DE-FRG expression in gene clustering. (e) GSVA enrichment analysis of gene clustering. (f) Immune cell infiltration analysis based on gene clustering using ssGSEA algorithm. (g) Differential expression of immune checkpoints in gene clustering. (h) Differential expression of HLA genes in gene clustering. Supplementary 4. Figure S4: molecular docking model of the 2 key active ingredients with DUSP1. (a) The molecular docking of kaempferol with DUSP1 (PDB: 6APX). (b) The molecular docking of quercetin with DUSP1. Supplementary 5. Figure S5: molecular docking model of the 2 key active ingredients with DUSP1. (a) The molecular docking of kaempferol with PRDX6 (PDB: 1PRX). (b) The molecular docking of quercetin with PRDX6. Supplementary 6. Figure S6: molecular docking model of the 2 key active ingredients with DUSP1. (a) The molecular docking of kaempferol with GABARAPL1 (PDB: 2R2Q). (b) The molecular docking of quercetin with GABARAPL1. Supplementary 7. Table S1: prediction of ferroptosis and immune-related TCM  Click here for additional data file

Paper: PMC9712001
